Paper: PMC8025333
Source: Rummagene, which extracts columns of genes from supplementary tables. Genes are given as human symbols even where the study used another organism, and not in the table's order.

Column: 12967_2021_Article_2796.nxml--Biomarker
Caption: Table **3**  Performance of Oncuria™ for bladder cancer detectionMMP9CXCL8/IL8VEGFAIX/CA9SDC1PAI1ApoEA1ATANGMMP1010-biomarker combination10-biomarker combination + 3 demographic features
Genes (7): SERPINE1 SDC1 MMP9 MMP10 VEGFA SERPINA1 ANG
